Paper: PMC12588357
Gene lists read by software from the paper's tables and supplementary files (Rummagene). Names were converted to human gene symbols, whatever the organism studied; row order is not kept.

Column: NIHMS2120107-supplement-2.xlsx-ST1B_asRNA-mRNA_pairs-Unnamed_6
Genes (815): CNIH3, HEBP1, CLDN14, CHD4, HMGA2, ATP6V0E2, TBK1, JDP2, NKAIN4, ZMYND8, ARIH2, EIF2B5, IDI2, SLC39A1, SCN1A, HOXA3, RAET1G, PRTG, CEMIP, HOXA10-HOXA9, TUBA1B, DNAH5, SDK1, UNKL, ZNF775, FEZF1, PLXNC1, PTPRN, WDR81, PRAME, JAKMIP2, HOXB3, BLK, VSTM2B, LRP2BP, THAP8, GTF3C2, CFAP44, TIMP2, MAP9, PSPC1, PDXDC1, ATP5PO, LIFR, PRKAR1B, EVA1B, TRDN, ACSL5, GNAO1, ALDH3B1, THBS4, PRR11, CFAP70, MOCS2, EPHA2, ACTBL2, MBNL3, PELI1, SCMH1, TSPEAR, HYOU1, PCDH9, ZNF875, NCOR1, CARHSP1, ACSF3, MYH14, MYOM3, ELP4, PSG2, HUS1, MX1, TBCE, CTIF, PRRT3, IRS4, DSC1, LOXL4, LINGO1, KCNQ1, DOCK6, SSPN, PIEZO1, KAZN, ANKRD18A, TMPO, LUC7L2, IGSF22, TUBB, RUFY3, IGSF23, SOD1, ITFG1, AQP5, PIK3C2B, COL23A1, ICAM1, ACAT1, DUSP8, ETV5, HSD17B12, RNF207, COCH, OGFOD1, MACROH2A1, CRNN, SP2, CYREN, DIPK1B, ITGA1, FAM135A, SPRY4, CERS5, MYL12A, WT1, PLAC8L1, LARS1, SGMS2, DLX6, PCGF3, ZNF836, ABHD16B, OR2A7, PSG5, SNX27, ZNF446, WWTR1, PPP3CC, FSTL5, PVR, TRIM34, PCDHB9, NPRL3, EMC1, CDK5R2, MKLN1, SYN3, TTC23, HOXB2, ATPSCKMT, CEP164, SACM1L, ZNF511-PRAP1, ATP2A1, MPDU1, SCO1, RB1, PCOLCE, CAPN9, TAF15, MYT1L, ZBTB46, CSTPP1, SAP30, ZNF688, RAB17, IGF2BP1, P4HTM, TRPM1, NKD1, AXL, GAPDH, CIBAR1, FKBP14, CTDSP1, ASRGL1, TAT, EPCIP, PTPRC, PDE2A, TXNRD1, KCNJ10, MUC12, MYCBP, FSIP2, PHB1, IL6, CDAN1, EXOSC10, HOXB4, CLEC18C, TWIST1, ARHGAP15, BRMS1, PGAP4, XPO1, PAQR5, FBXO24, OR2A42, ZNF165, PLCH1, NR2F2, MYH13, RIPOR3, THBS1, CCAR2, MDC1, CTNNA2, SIGLEC10, C11orf87, TMEM209, PTPN5, CXCL14, HLTF, TDRKH, SLCO5A1, RALGPS2, FAP, C1RL, IRX6, MST1R, MFAP3L, HMGCR, TM4SF1, SRGAP2, MRPL4, MAMDC2, NF1, PCDHA5, PPFIA2, PRUNE2, FBXO30, PPM1A, PRKCZ, BNC2, CTSD, TMF1, IQGAP2, ITGA10, SLC35G2, GPRC5D, ALLC, ZNF571, ATP6V1B1, ZFP28, MTO1, TMX4, ITGB3, NTM, CAND2, FOXD3, SAPCD2, GALNT2, SELENOP, BRINP3, ZNF512B, AGAP2, RFX2, GLE1, ZEB1, PYGB, CSPG4, FHAD1, CSRP3, SLFNL1, LRP4, HDAC11, IGF2BP2, FLNB, PSMD6, CKAP4, DLGAP1, LRP11, FREM3, OAS1, HM13, SLC5A2, CDH13, KRTAP5-1, GRK6, GNA15, KRT23, NSRP1, SPAG16, DCDC2C, MAP3K14, MMADHC, ZNF324, CPB2, IL21R, P3H2, IER2, BBOX1, LRATD2, MELTF, FAM53B, ELMOD3, FAM20C, PER2, KLHL29, EIF2B2, ERICH3, PPFIA1, LBX2, HOXD1, ORAI2, STAM, REV3L, LMNTD2, ADAMTS19, CDK14, HSF1, HACL2, EXTL2, CTAGE8, KRT86, DNASE2, SUN2, MYADML2, UFD1, FGFR1, RMI2, FMC1-LUC7L2, WDR90, TRNAU1AP, TIAM2, CMA1, LRRC59, DNAAF3, PRKD1, FGF1, DHRS13, PRKCH, PAPPA, NDUFV2, RUNX3, DPY19L3, MED8, ZNF217, UCKL1, TWF2, RAP2C, KIAA2012, ATXN2L, SCAND3, UBXN7, PARP11, AMN1, REEP5, OBI1, SNRK, ME3, SLCO4A1, AKAP6, ARHGEF35, LAD1, PMEPA1, FLG2, SH3TC2, HOXC6, FAM174B, DOT1L, SFTPD, NKTR, NAXD, SSRP1, ENO1, SH3D19, BAALC, SNCA, SNX6, ZNF143, MINAR2, NECTIN2, FLG, PCDHB11, PROX1, CARS1, PKD2L2, CDC27, ARID1A, SCRN1, MYOT, OAS2, USP17L7, HOXB6, RNASE4, EDRF1, SEPTIN4, ANG, LIPI, RUMY1, PDK1, APOBEC3B, GNAL, SLC45A4, SYNPO2L, KCNMB2, CEACAM19, SAPCD1, GPAT4, MTHFD1, MIB1, PAPLN, PCDHA2, CYP17A1, DGKH, IQCK, MAP3K4, EFCAB5, SZT2, SLC5A10, ADH1A, DHCR24, EMX2, MID1IP1, EOGT, CHMP1B, DKKL1, MYL9, NTSR1, PHLDA1, SNX9, SCN9A, STPG2, EXOC3, TRIM47, PLA2G6, ABHD2, ICA1, ICAM3, EPHA4, EPC1, MAX, CRACR2A, RAET1E, MINDY2, GJD3, ZCCHC2, GPR61, PARP2, CHAF1A, CTU2, KCNIP2, PCDHA4, HOXA4, GINS4, NFE2L3, CYP2U1, ZNF420, SPATA32, TFAP2A, HHIP, LPIN2, ABCA9, CDH3, WNT5A, TRIM7, ISLR, APOBEC3A, RO60, PPM1B, TRIM6, TROAP, ST20-MTHFS, USH2A, GLS, ZBTB47, SHPRH, PGCKA1, CLIP3, ADAMTS9, VPS9D1, ERP29, ID2, ALDOA, PCDHB16, TBC1D16, UBE2E3, PPP1R14B, GLIPR1, PCDHB10, ADO, HECW1, TMSB15B, MATN1, STEAP4, REXO1, KRTAP5-2, ZNRF1, NRP1, ARHGAP31, ADAMTSL5, PDPK1, USP22, DYRK3, PYCARD, OCA2, RAB11FIP2, ITGA6, RPS6, TEFM, ST3GAL3, NRDC, RAB40A, RPL38, RAB11B, MICAL2, FAM13A, DSG2, MTRFR, KCTD13, ATP8B1, HOXB5, HOXA9, PKP4, HOXC11, KRT37, PLA2G4E, CEBPB, DYNC1LI2, TRIM6-TRIM34, PRPH, LYPD1, OAS3, SORBS3, HOXC9, MYH11, NCBP1, TPM1, RGS5, UBA3, DHCR7, CSNK1D, COMMD10, MON1A, FBXO16, PMP22, ZNF793, KDM4A, CAPS2, BBIP1, PCDHA1, GPC6, SYT5, PENK, ZNF277, DEXI, CHKB, GRM7, FGF13, CXCR5, MALT1, SLC16A1, ANKDD1A, CASK, PACRG, THBS2, RFPL1, NQO2, GALNT7, SEMA5A, CABLES1, CYYR1, FRMD6, LIX1L, GATB, MCM3AP, RNASEH1, MDN1, ADCY3, B4GALT6, TRIM16, THADA, PTCH1, TAOK1, SPARC, ECH1, ABCA8, TTC23L, TRAF3IP2, DNAJB4, POU2AF3, KRT39, KLRC4-KLRK1, NCAM1, PANK2, SIRPA, PTOV1, GBX2, COTL1, MSC, PRAP1, BCAN, BABAM2, PLS3, BTBD1, TRPM2, FAR2, SP110, DRC11, DLEU7, GORAB, EHBP1, OAZ3, MBP, EIF2B4, ZNF260, VCAN, ARNT2, ZNF785, TRIM41, CLDN10, ZSCAN16, OR52B6, NAMPT, HECW2, SMAD3, NUP153, THEM5, CEACAM16, SEC24B, ADH4, CDK5RAP3, ATP10B, ALDH1A3, ZFTRAF1, TEX14, ACLY, BZW2, SLC12A9, IER5L, CDH2, THBS3, ZNF862, PSG11, C21orf91, MCPH1, G2E3, ITSN2, GIPC2, RBM8A, GCSAML, WASHC5, AGAP5, MRPS22, BRPF3, PPP1R15B, PHC2, MRPL44, RIN1, GRPEL2, RAVER1, MEIOC, CD48, ZNF790, XRCC1, KCNE2, KATNIP, GZMH, LIMD1, TTC19, ZFAND2A, IDI1, MRC2, ST8SIA6, SEMA6A, SNX10, TMEM132D, CCDC102B, DPP4, FEZ1, SLC1A5, MVB12A, RAB38, FAM107A, CD36, RCC2, CHSY3, TRPA1, DPY19L4, OR10R2, KLC2, ASB18, AHR, REPIN1, FBXO25, RIMS2, STPG4, GZMB, P4HB, AQP2, FLI1, HPN, CTTN, FBP2, EDNRB, PELO, CENPS-CORT, RETREG1, TPPP, PSMF1, TINAG, NOL10, FAM168A, TUBA1C, RASSF8, NEFM, MOSMO, ANKRD11, FMNL1, HOXA1, DDX11, AMOTL1, SLIT3, FOXN3, ZNF432, RNF145, LIF, ZNF689, MAD2L1, SACK1F, BCL10, POU4F1, RCN1, ADH6, HOXA11, PRKAG2, MORC3, DDAH1, PCDHA3, HLX, SERTAD4, LRRC8E, VWC2L, IL17D, ITGAE, GJA9, SRI, PYCR1, KIF23, ACP4, TOMM40, CREB1, UCK2, DDX39B, NCBP2, HOXD3, SBF2, ABTB3, STXBP5, CD68, PABPC4, LMLN, UNC5B, DSC2, PRR7, REP15, ZNF544, LAP3, TIPARP, H1-10, ATXN7, MAP3K1, HIGD1C, CUL1, ZNF12, SHMT2, SKIC8, SNTB1, DLGAP4, DDIT4, LRRK1, HRNR, ZFY, USP17L2, RRM1, QTMAN, SPART, PRICKLE2, E2F8, GMPR, CUL5, HOXA10, PABPC5, LRRC37A3, TSPAN14, ITGB2, TATDN1, CERS2, F2R, ANKRD12, PDPR, TNS1, ETS1, LMOD1, ZNF529, RBM33, SUV39H1, MPND, ZNF337, FOXP4, LY6K, MAST4, SMO, A3GALT2, RPTOR, INTS3, CFAP97D1, HEATR4, RFC5, CDK6, NHSL1, NFE2L2, KLRK1, SLC25A25, DENND6A, SMIM22, CTBP2, BEND7, GAS6, SLC25A19, GPR55, RHBDL2, ATP13A3
